Paper: PMC5296603
Source: Rummagene, which extracts columns of genes from supplementary tables. Genes are given as human symbols even where the study used another organism, and not in the table's order.

Column: mBio.02253-16.nxml--Designation_in_this_study
Caption: the ribosomal operon and rrn deletion strains developed by S. Quan and colleagues, see **Table 1**  Ribosomal operon and rrn deletion strains developed by S. Quan and colleaguesD1D2D3D4D5D6MG
Genes (5): MGAM, DIO3, ACKR2, MAB21L3, DIO2
